Paper: PMC3024837
Gene lists read by software from the paper's tables and supplementary files (Rummagene). Names were converted to human gene symbols, whatever the organism studied; row order is not kept.

Column: an003e049.nxml--Gene_product
Caption: transcript levels of MMPs and their inhibitors at 21 days post-infection are listed in **Table 1**  Brain infection with T. gondii induces up-regulation of genes for MMPs and their endogenous inhibitorscDNA generated from whole brain mRNA collected at day 21 post-infection was used as template in qRT–PCR reactions with an array of 80+ ECM-associated gene primers. Fold induction shown is compared with transcript from uninfected brain tissue. mRNA were pooled from three animals per time pointTIMP-1MMP-8MMP-10MMP-14MMP-9TIMP-2TIMP-3MMP-2MMP-7MMP-11MMP-15MMP-3MMP-13
Genes (11): MMP10 MMP13 MMP14 MMP15 MMP2 MMP3 MMP7 MMP8 MMP9 TIMP1 TIMP3
